Paper: PMC10027475
Gene lists read by software from the paper's tables and supplementary files (Rummagene). Names were converted to human gene symbols, whatever the organism studied; row order is not kept.

Column: mmc2.xlsx-Table_S5A-Gene
Caption: Data S1. Tables S1, S3, S5, S6–S12, and S14
Genes (49): ALB, PLIN1, NEURL2, PCSK9, CD36, BCAT2, ACSS1, CETP, GLDC, CREB3L3, ALDH1L1, PFKL, APOB, PDE3B, HAL, APOA5, PLTP, NR1H3, GLS2, ASGR1, LPL, SLC16A10, APOC3, LIPC, ANGPTL3, GCSH, SLC43A1, ZNF229, G6PC1, PAH, GCK, AQP9, APOA1, SCARB1, PKD1L3, ANGPTL4, LIPG, FAM234A, BCKDK, PKD1, SLC13A5, ABCA1, SLC38A4, SH2B3, LCAT, LDLR, ANKH, PFKM, SLC22A2

Column: mmc2.xlsx-Table_S5B-Gene
Caption: Data S1. Tables S1, S3, S5, S6–S12, and S14
Genes (189): IQGAP2, GC, G6PC1, CLDN10, LPL, PLTP, GPT, CST9L, RNF186, SLC5A2, TNFSF13, SLC34A3, GHSR, ZNF770, LIPG, SLC22A11, GHRHR, SLC39A5, RRBP1, G6PC2, NEURL2, MROH2A, UGT1A10, APOC3, ARHGAP39, CTSD, KDM5B, INSRR, RHAG, MRPL18, TRIM31, ALPL, NR1H4, COL18A1, PAPPA2, CGNL1, CGN, AMPD3, PPARG, RBM47, IGF1R, FCGRT, EPB42, ZNF229, ENPP1, APOB, SLC47A1, AKAP9, LDLR, CASR, PIK3R4, PFKM, GHRH, PYGM, ABCA1, SERPINF2, PKHD1, NR1I2, LRP2, CD33, SLC22A12, GCK, HNF4A, GATM, SH2B3, FGF23, SPTA1, PIEZO1, IGFALS, IFITM5, UPB1, DHCR7, SLCO1B1, GOT1, PLA2G12A, WDR6, PKD2, TMC8, CYP2R1, PKD1, SLC7A9, APEH, BTNL9, PDZK1, UGT1A7, NPC1L1, TBC1D2B, HAL, ABCB11, ANO5, HBB, APOA5, CREB3L3, INSR, NR1H3, SLC22A7, SYT7, MAP3K15, LCAT, A1CF, ABCG2, ABCA6, ZNF563, UGT1A8, ANGPTL4, UGT1A4, OBSCN, TMEM181, ANGPTL8, EXOC3L4, B4GALNT3, STAB1, FLG, SCARB1, UGT1A1, SHBG, SLC34A1, RORC, ZNF12, APOA1, GGT1, TET2, LPA, LIPC, PDE3B, SIGLEC1, SLC22A2, SLCO1B3, UGT1A9, COL4A4, HK1, SERPING1, ASGR1, SLC6A19, PCSK9, TNRC6B, NF1, UGT1A3, ATP11C, AGPAT4, ANKRD12, ABCC2, CRP, JAK2, UGT1A6, ZNF440, PHEX, ABCG5, DGKD, GCKR, GPLD1, LCN8, STAB2, SLC2A9, HSPG2, G6PD, GH1, TM6SF2, EDEM1, GIGYF1, TNFRSF13B, EPB41, CETP, SLC4A1, APCS, ALB, CLEC10A, IGFBP3, PLIN1, PTPRH, PCK1, PLG, DGAT2, SLC30A8, FOXA3, KLF15, CD36, DPP9, TNFSF10, NR1I3, TNFRSF10B, NLRP3, MSR1, CST3, UGT1A5, ABCB4, ANGPTL3, INSC, ALDH1L1

Column: mmc2.xlsx-Table_S6-Gene
Caption: Data S1. Tables S1, S3, S5, S6–S12, and S14
Genes (12): ANGPTL3, APOC3, PDE3B, LDLR, GCK, APOB, ALB, PKD1, ZNF229, CD36, PCSK9, SLC22A2

Column: mmc2.xlsx-Table_S7A-Gene
Caption: Data S1. Tables S1, S3, S5, S6–S12, and S14
Genes (51): BCAT2, APOB, GCSH, ANGPTL4, ASGR1, NPC1L1, SLC43A1, SLC16A10, LPL, PDE3B, PFKL, PCSK9, LIPC, FAM234A, PAH, GLDC, GLS2, SCARB1, CETP, HAL, BCKDK, NR1H3, COQ8A, APOA5, PLTP, CYB561, SLC38A4, LIPG, CREB3L3, APOA1, SLC13A5, ALB, ALDH1L1, PLIN1, CD36, PKD1, ACSS1, PFKM, ANGPTL3, PKD1L3, APOC3, ZNF229, LCAT, ANKH, NEURL2, GCK, G6PC1, SH2B3, LDLR, SLC22A2, ABCA1

Column: mmc2.xlsx-Table_S7B-Gene
Caption: Data S1. Tables S1, S3, S5, S6–S12, and S14
Genes (190): HSPG2, ANGPTL4, APOA1, ALPL, KDM5B, APOC3, UGT1A6, GPLD1, SIGLEC1, SLC30A8, G6PC1, SLC39A5, ENPP1, G6PC2, ANO5, LIPG, ZNF229, CREB3L3, GAS6, GH1, PLG, PIEZO1, UGT1A7, RORC, GHRH, TM6SF2, TMC8, PCSK9, SLC6A19, INSR, HBB, CTSD, UGT1A3, SSTR5, TNFRSF10B, GOT1, TIMD4, HAL, ZNF12, TNFSF10, BTNL9, RRBP1, ANGPTL8, NR1I3, TNFSF13, GCKR, ATP11C, GCK, IQGAP2, IGFBP3, SLC47A1, FLG, SLCO1B1, PAPPA2, ANGPTL3, FCGRT, TET2, CGNL1, DRD5, JAK2, SLC22A11, PPARG, SLC34A3, SLC5A2, PLIN1, IGFALS, NR1I2, PYGM, LPA, APOA5, CYP7A1, SCARB1, ABCB11, NF1, ZNF440, PLA2G12A, ZC3H12B, UGT1A1, SLC22A2, UGT1A10, UPB1, ARHGAP39, SH2B3, PDZK1, RNF186, UGT1A4, ABCG8, PDE3B, EXOC3L4, ZNF770, CYP2R1, UGT1A8, ANKRD12, CETP, GGT1, EPB42, PKHD1, INSRR, MRPL18, NLRP3, EDEM1, INSC, GATM, EPB41, FOXA3, CLEC10A, NEURL2, LDLR, DPP9, DHCR7, APCS, COL4A4, LPL, CD36, SLC4A1, HMGCR, CGN, ALB, CASR, A1CF, NPC1L1, APOB, CLDN10, HK1, NR1H3, SLC7A9, DGAT2, ZNF563, MROH2A, SLCO1B3, ATG4C, ABCA1, SLC34A1, GC, SHBG, GHRHR, CST3, DENND4C, GHSR, ABCG2, PCK1, RHAG, LCAT, UGT1A9, ABCA6, PKD1L3, MAP3K15, HNF4A, SLC22A7, LIPC, TBC1D2B, TNFRSF13B, PTPRH, COL18A1, PKD1, LRP2, UGT1A5, IGF1R, FKBP4, ASGR1, PFKM, ABCC2, IFITM5, SERPINF2, DGKD, TMEM181, CRP, PKD2, ABCG5, APEH, B4GALNT3, GIGYF1, PLTP, ABCB4, SPTA1, CD33, LCN8, AMPD3, AKAP9, AGPAT4, SLC22A12, SLC2A9, MSR1, APOE, STAB1, FGF23, GPT, RBM47, OBSCN, WDR6

Column: mmc2.xlsx-Table_S7C-Gene
Caption: Data S1. Tables S1, S3, S5, S6–S12, and S14
Genes (263): LUC7L, MFSD2A, MPHOSPH8, FTO, TRIP4, ZNF384, ADAM28, PSTPIP1, RNASEH1, SPAG4, LIPC, EEA1, FGGY, INHBE, ARRDC1, RAB3D, ATP9B, GLA, SERPINB2, C3orf70, TRIM54, AHRR, FKBP15, MNS1, MB21D2, DISP1, MMP17, POU2F2, CELSR3, TSTD2, TOE1, TMEM253, CENATAC, MCF2L2, C9orf78, ZNF254, CDYL, SEMA5A, PHYKPL, PTGDR, ASB10, FGD2, RSPH10B, PPOX, OVCH2, ZNF814, ZNF836, TLK1, ZBED6, LPIN1, ACSS2, PRMT5, GRIN2B, EEF2, CYP4X1, GRM1, MTFP1, LDHAL6A, FEZ2, ABCC2, TAAR2, ANKRA2, ZWILCH, BSPH1, ANKDD1A, BMP3, FBXO42, ESYT1, SCTR, KATNIP, ITGA6, TBC1D4, MFSD8, RNF145, ZMYM6, AMDHD2, E2F4, PRICKLE4, HOXA11, CEP70, LSG1, IFI44L, MROH6, CD99L2, DEPTOR, MTSS2, GJB4, CCDC88A, ASB11, SLCO2A1, CRYZ, HOXD1, CLRN2, FIBIN, HIVEP1, SEZ6L, UROD, EXOC2, SAV1, PGP, NKX2-3, CLMN, OR52E6, MYBPC2, TSPAN12, ZNF524, MKRN2, DST, DNAJC18, OR7G3, TGM4, SLURP2, B3GALNT1, MID2, TSHZ2, SLC16A4, ARMC12, CD274, ATXN2L, SLC25A40, CHCHD5, CAMTA1, FSCN3, NME5, CDX4, RUFY3, DUS3L, MESP2, WIPI2, ZNF782, NPR1, SLC27A6, ZNF33A, CDC42SE1, NUAK1, SPTSSA, NMBR, ACHE, DDRGK1, FAM110D, FAM53A, C18orf21, NIPA1, C11orf65, VAC14, CORO7-PAM16, ATF7IP2, KIFAP3, SLC43A2, CRYGD, CHD2, TMEM38B, EIF2AK3, ZNF727, LENG1, KRTAP19-3, OR5F1, RNF183, KCNMB1, CD302, OTOP3, TP53RK, ALG10, SIGLEC1, GALR3, CUEDC1, EEF1AKMT3, VEGFC, OFD1, TUBE1, MON1A, PHC2, CYP2A13, SUOX, RPS2, EHHADH, ZNF658, KRT222, TRAF2, ERCC6L2, NMRAL1, HSCB, CELA2A, MVD, APOBEC3F, MAP2K3, PCSK9, HPS1, SPATA24, GSDMD, SLC25A3, NCF4, CUEDC2, AGXT, MYLK4, GDPD3, MTUS1, PNPLA5, TGFB3, RBM27, S1PR5, NCDN, TRIM60, LCT, LYNX1-SLURP2, THAP7, HTR2A, CCDC167, C1orf94, SEL1L2, ZNF630, HDAC1, KMT5A, SNIP1, CEP112, MYO10, CORO7, PRICKLE2, PIK3CD, CAMKK1, BAK1, METTL8, CRNN, NRIP2, NKIRAS2, ABCB4, KLHL18, PTGS2, LILRA1, DSC1, ARMCX4, GPHA2, MZT1, CDCP1, CAMP, SRRM2, STEAP1B, ADAMTS6, TNFRSF10D, MT1H, VWF, ZNF491, ACSL6, RIPK4, PLPPR2, DIS3L, HAVCR1, CHMP5, MYOM1, MRPS11, CA6, YTHDC2, SLC35B4, FAM43A, TUBB4B, PRSS3, MTBP, PAPSS2, CASP7, GNB2, HNRNPA1L2, ATRX, MEIS2

Column: mmc2.xlsx-Table_S8A-Gene
Caption: Data S1. Tables S1, S3, S5, S6–S12, and S14
Genes (449): BRCA2, MTFP1, SLC12A5, ANGPTL8, SERPINA10, TBKBP1, AKNAD1, ITGA6, DPP3, RP1L1, ELL3, C20orf173, GCNT4, FAM234A, ATRAID, BCAM, APOA4, NLRC5, ASCL1, SCGB1D2, PLCB3, ABCA1, LRP4, PDE3B, LPA, PLTP, PARVB, LIPC, FAM167A, HSD17B14, NR0B2, INCENP, FAM47C, R3HDM1, ANKDD1B, CMTR2, ADH1B, METTL8, LCT, APOE, PMFBP1, RECQL4, PTPN13, IFT172, MT1E, HYPK, CATSPER2, GLYCTK, CPT1A, SPINT4, GCKR, HNF1A, FRK, HERPUD1, PLEKHA4, STKLD1, L3MBTL3, CFAP251, TP53BP1, SLC25A30, PFKM, YDJC, NADK2, SMPD3, SERPINF2, ARL16, WFDC3, STRC, PDK3, UBE3B, RGS14, PEX6, PDILT, SNRPD2, BCKDK, CETP, IST1, TRIM54, DBNDD2, ANKRD35, FGG, SLC12A4, CMC2, VPS37C, SOCS7, COL2A1, MYLIP, WNT8B, GYS1, WFDC9, ZSWIM3, SLC25A47, P4HA3, A2ML1, MSLN, SLC7A2, ACP2, MLXIPL, ATMIN, CEACAM20, TRIM5, SNAPC4, ATP5F1B, C16orf46, MMP9, ABCA8, ACADL, PRB4, SMC4, LCMT2, SLC5A6, ACOT8, IGFBP1, PAFAH1B2, F2, GPN1, NEXN, PLG, CENPN, NRN1L, CIAPIN1, CERS2, SACK1E, VTN, OR8U1, GPT, RPF2, SOAT2, SYPL2, BCAT2, MAP1A, TMEM116, HSD17B13, MAP2, POM121, CALB2, TMEM106C, BCKDHA, RBMX2, INPP5E, SLC47A1, SCARB1, MPC1, EFCAB13, C9, FLAD1, PON2, RAPSN, FUT2, DDX19A, ZC3H3, LDLR, APOB, CD300LG, ANKRD31, AFF1, JMJD1C, GLS2, SLC9B1, ZNF233, WDR81, ZNF641, HRG, SLC39A2, KDF1, OBP2B, MADD, RNF128, LCAT, GATM, JMY, MORC4, ARSL, STARD3, LRRC24, TAT, TNFRSF13B, MOK, LANCL1, CYP2W1, RAB3IL1, MLXIP, UNC80, TDRD12, C10orf62, APOA1, G6PC2, ABCG8, PVR, TNKS, AHSG, CBLC, CP, PATJ, ACSS1, ASRGL1, NFATC3, LEPROTL1, CASP8, NCAN, SLC2A2, SIDT2, SLC38A4, DHODH, APOC3, TIRAP, LILRA5, SLC22A3, WIPI1, CRIP3, SEC31B, PON1, MTCH2, CELSR2, FERMT3, TRAF3IP2, SIPA1, HSPB9, RCN3, MYBPHL, CD36, ZNF408, SLC45A4, NBEAL2, PTPN12, ATXN1L, SNX21, ZNF229, FGB, BBS1, TMPRSS11E, RPL13A, GTF3A, DNAH10, ZSWIM1, AMD1, ZPR1, H1-7, TIMELESS, DVL2, SPATA31H1, SH2B3, HAVCR1, COBLL1, ERBB2, AP1G1, PKD1L2, CREB3, PAH, CPEB2, SLC39A4, ZDHHC24, GPAM, PEMT, PARPBP, NEURL2, LIPG, HPS3, LMF1, PGM2L1, SLC13A5, FBXO39, MYL6, SPEG, SLC28A2, MMAB, COX5A, OR5W2, IFI30, CCDC137, SERPINA1, PBRM1, ARHGAP22, ALB, IZUMO1, COL4A4, PCSK9, OR5T2, PPARG, CIMIP6, APOH, STAT2, GCK, PKD1L3, MIP, MPV17L2, HPD, PNPLA3, DUS2, APOA2, TRIM64C, REV3L, HIP1R, ITGA7, UBE2Q2, ATP6V1G1, PKLR, PPM1J, STAB1, ALDH1L1, ZNF112, PEX2, DNAJC30, GIPR, TNK2, HAL, ADAMTS4, SYT7, ZNF23, CLEC2A, RYR1, ACACB, BUD13, NR1H3, MTMR8, GIPC2, SLC39A8, PSMD9, LILRB5, FOLH1, CLTCL1, GLDC, EXD1, GLTPD2, STAT1, SRA1, IL34, DAGLB, RREB1, RELN, ABCC10, PRSS55, CERT1, ZNF335, SPINT3, MOSPD2, ANKRD52, SIK3, APOA5, SLC22A2, CD68, SEC16A, ABCA5, SLC35G5, GCSH, WSB1, LTA4H, SLC22A1, ESCO2, TM6SF2, PPTC7, ZNF727, SLC15A3, CCDC62, PDIA3, DALRD3, FAM47E, PPP1R37, AKR1C4, SLCO1B1, GSDMA, MTX1, MAMSTR, SLC12A3, HLTF, KPNB1, MTTP, SFXN1, INHBC, OR52K2, CFAP54, PFKFB2, NUDT6, DAGLA, FCGRT, ANGPTL3, NACA, WDR72, CTRL, NYNRIN, CLDN23, TMC4, CLASRP, PRRG2, PLCG1, WFDC8, HOGA1, ZFHX3, CTSA, AKNA, HNF4A, FGF21, GOLM2, ABCG5, ABCA6, BEST1, SLCO1B3, SLC22A4, CPS1, DHX38, PRDM15, JAK2, SOX15, YLPM1, OR4X1, PTTG1IP, PRAM1, PDHX, LPL, NAT2, MYRF, MSH4, BAZ1B, MYO1H, HGFAC, SLC7A6OS, MARVELD3, MLX, ANGPTL4, NCOR2, FNDC4, TMED6, RBMS2, SAXO4, SLC16A10, WDR45B, PLA2G12A, ADH4, STK38L, EIF2B4, SLC30A8, ABCB11, OR2B11, YIPF2, WARS1, ZNF414, ZNF101, WFDC10B, MT1M, POC5, DBT, TOMM40, OXCT1, SPI1, UAP1L1, CCDC92, SAMM50, PHLPP2, RGS4

Column: mmc2.xlsx-Table_S8B-Gene
Caption: Data S1. Tables S1, S3, S5, S6–S12, and S14
Genes (2067): LRP2, PSMA1, HDHD5, ZNF222, AP5B1, RAB13, MEI1, DPM2, PMF1-BGLAP, VCAN, AFMID, ZNF440, SENP3, TBCD, ATP13A1, SH2B1, BCAM, TRIP6, CAPN1, NOP2, ZNF292, GHRH, SELENOP, UNC5CL, TMEM25, NR1H3, SLC47A1, PHF20, EPHA2, CAPRIN2, EIF2AK4, HELZ2, WARS1, TRMU, THAP9, CCDC33, PDIA3, OR8J3, MYO5C, IBSP, L3MBTL3, ARL6IP4, CD109, EPPK1, CAMKK2, CATSPER2, AHSG, CARS2, FFAR4, GRM2, HSPG2, UNC13D, PLEKHA7, DCP1B, PMF1, G6PD, STK11IP, KIF24, ACAP1, TTC38, CELSR2, CUX2, SVOPL, ARMC9, MAP3K14, LRRC24, NOP14, FCER1A, ITGA11, MAP4K2, ZBTB10, CCDC93, SLC22A3, ARHGEF26, HDGF, ITPA, ZNF839, ZNF175, TMED5, LYZ, PDILT, PGGHG, ZGPAT, NDUFS7, TRIM5, TET2, SPTBN5, TTLL6, CSTL1, ILDR1, CREB3L2, SEC14L2, LCE5A, COBLL1, PMFBP1, CYP2C18, RIN3, OPLAH, GABPB2, EXD2, KLHL42, DUSP23, UGT1A5, USP24, CRTC2, GOLGA4, EIF4A1, TNFRSF13B, RALY, CUX1, OR10J1, SHBG, PPP2R1B, F2, FAM110D, SPMIP2, SYNE2, TSPYL1, LRRC8E, RER1, EXOC6, RIN1, ANKH, AKIRIN1, PYROXD1, THBS3, WBP1L, EP300, ACTR1A, CACFD1, INHBC, GBGT1, NACA, THOC5, ZC3H7B, REV3L, TNKS, SCAND1, SVEP1, KISS1, MUS81, MFSD6, DAGLB, CEP89, ADAMTS3, GHRHR, ADAMTS4, DHX38, RIOX1, ABI3, FARP2, ITGB5, CENPW, COQ5, PDLIM4, ATG4D, COL4A5, SH2B3, MRS2, ALOXE3, CABIN1, PLCB3, HACD1, TIMD4, SMG6, NUDCD3, STARD3, DENND3, TRIP10, HSPA4L, YY1AP1, MKRN1, CNPY3, DNAJA3, KLHDC8B, CFH, CLEC10A, BUD13, LPL, CGREF1, ZC3H7A, PLXNA3, NIBAN1, ATP5MF, PPM1J, MTA2, TDRD10, RNF213, NR1I2, NUP88, DOCK6, TACR2, SLC30A8, CCNP, ITGAX, UBXN10, APOBR, SULT2B1, PNPO, NEK8, PM20D1, SLF2, MYO1H, NUP62CL, TM9SF4, KNG1, FNDC4, SMC4, DEPTOR, MT1M, IDH3G, ZFP91, GGT5, MAD1L1, POR, PTPA, UHRF1, ZNF285, UPB1, LARGE2, SSR1, TUBD1, ABCA7, GPER1, SLC14A2, BORCS6, SPHK1, MLXIPL, LEPR, ABCC8, KIF5A, SLC38A5, CCDC62, MAP7D2, C17orf58, BRCA2, BDP1, SLC5A1, LRRC45, CCDC77, TAF1B, ATP6V1B1, TTLL4, ANXA9, TYRO3, ADH1C, SLC2A6, FNIP2, CACNG1, RAB40C, DCDC2, SENP7, SLC2A4, DALRD3, RNF43, OR5B2, DPAGT1, AP1G1, ZNF76, AMHR2, EEF1D, ZSCAN29, WDR87, SIRT3, MLF2, OR5D14, TMPRSS11E, KAT2A, CYP2C19, CNTROB, TBX6, PLAC9, HYAL2, MFSD2B, CST3, ZNF225, SLC25A47, GLYCTK, PTPN13, SCAF11, PDS5B, TXNDC11, CENPN, TECPR1, DLK2, DUS2, GALNT5, RENBP, LCT, CRIP1, NUCB1, CPEB2, GALNT4, KDELR3, FNIP1, CPT1A, CPNE1, CLEC4M, KIF27, ADH5, RPL26, TMEM106C, STARD9, GGT1, ATP8B1, PXN, SPHK2, SYT7, MTTP, CNIH2, ULK3, ZNF585B, PLPPR3, PLCG1, PLG, CTSD, TRAF1, AKR1C3, SAMD9L, SLC16A11, NBEAL1, PARP9, GID4, ZNF19, JAK2, ABCB4, TNP2, PXK, SLC10A6, RIPOR1, POM121, CD36, KANK3, WTAP, CPEB4, SIX5, INS, ACTMAP, MYO1F, TNFAIP3, GIGYF1, RIC1, PAFAH1B2, BPTF, AQP10, DHRSX, HGFAC, CCNF, EFNA1, CAMTA1, RECQL4, KLHL27, TBC1D24, PTPN22, FRK, RPRD2, PRSS53, LRP4, EHBP1L1, OBSCN, CTSA, PRR12, BDNF, BCL3, OAZ1, HAGHL, WNT9B, ACOX1, N4BP2L2, M6PR, STOM, PPP2R3A, DYNLRB1, TAF5, B4GALNT3, FAM47E, FKBP4, WDR91, MPDU1, PRG4, ALDOB, FCGR2B, EYA4, ALDH16A1, PRR13, MARVELD3, HERPUD1, BRCA1, FBXL6, ARK2N, PPP1R37, SHF, PZP, P2RY4, SLC25A29, SLC39A13, SLC6A19, MPV17L2, SEMA4A, USP45, ERBB2, FLACC1, TMC4, CUBN, UGT1A6, MAPK8IP3, ACADVL, TMEM187, CCDC32, SDR42E1, GCKR, TCF25, GATA4, UFSP1, PNLDC1, SBSN, ASPM, ANKRD31, MYH9, SFTPD, CASR, CLNK, GDF5, MID1, CTRL, GCM2, CRAMP1, TCEAL2, SSTR5, SLC4A1AP, SLC9A5, SALL1, TSGA10IP, EIF6, OR5AK2, AFG2B, OR10R2, ZNF518A, TRIM65, PLSCR3, FAAP100, EPS8L3, TWNK, SPRING1, SLC35G6, PGM1, TTN, ATG16L1, AP4E1, TOP3A, ARHGAP9, DNMBP, FER1L5, APOE, UGT2B15, ADAR, LCAT, MYLIP, CERT1, ACOX2, SLC12A3, CDCA5, ABCA5, ARHGEF25, SRSF9, DCXR, CYP3A7, GPN1, FNDC3A, SULT1A2, STARD13, TRPM8, CLDN8, DYNC1LI1, NINL, RTEL1, MLIP, GPRC6A, SAMM50, LRP1, GPR156, SLC25A28, ZNF7, KCNK16, FRMD7, ENSA, A2M, CTC1, PCYOX1, SLCO1B3, ZPR1, STX1A, ADAM30, AOC1, AKNA, GSDMA, NFATC4, FNDC1, POC5, SLC2A2, SDCCAG8, TRDMT1, KMT2B, TMEM214, C3orf62, CYP26C1, PACS1, SPSB3, XRCC3, ACYP1, MADD, ZBTB46, GUF1, ZNF668, SACK1E, STKLD1, IGHMBP2, MRPS30, GJB7, PRMT6, PYY, HCAR3, NDUFAF1, PPIL3, BTNL9, IL27, VASN, MYO1C, MAPKBP1, ELL3, NAALADL1, WBP2NL, MPHOSPH9, MEPE, NFKB1, NOSTRIN, TBC1D8, MYCT1, SLC12A1, CHD3, RBMS2, GOT1, INA, SYNGR1, TRMT2A, SLC7A6OS, SLC7A9, CGNL1, MAP1A, MIX23, MLEC, C9, SPEM2, L1CAM, RPS6KA4, SLC35G5, CLCNKA, MAP3K4, SETD2, BSN, CCDC157, DBNL, UNC119B, OR6N1, C11orf16, ATRIP, SEC31B, GPN2, OLA1, INSC, ITIH1, CARD9, PPP1R16A, TMEM171, PJA2, ATP23, EI24, ACP2, INPP5E, CSF1, TMC8, NECTIN2, TRIM54, SPIRE2, GSTM4, NGRN, FGFR4, FAM170B, CYP2W1, FABP1, TSPAN6, HOXD1, UQCC1, SULF2, ADRA2B, UPF3A, SLC10A1, MAS1, EIF4G3, HNF4G, NCAPG, HJURP, OMG, ADRB1, TOMM40, TNFSF11, GC, PINX1, PABPN1L, CLIP1, HAVCR2, CREB3L3, IGFALS, DCST1, TBKBP1, FAM24B, SUSD2, KBTBD4, GOLGB1, SIGLEC1, RBPMS2, PTTG1IP, CTU2, PDLIM7, ZC3H12B, TRAK2, CAND2, ACY1, IFT46, DPEP1, PTPN12, UMOD, NLRP3, ANAPC5, KLC3, MROH2A, IRS4, EPHA1, BANK1, HERC5, DDN, PIWIL3, EPB42, PTPMT1, NTN5, ARHGAP39, A1CF, COL4A2, DDX20, TOP1MT, CACNA1S, ZNF764, EVI5, MAGEC3, ARHGEF19, OGFOD2, PHLDB3, SLC18A1, GSDMD, TMBIM1, PRR14, CLCNKB, ID1, FOXA1, ITIH4, ZNF335, ZNF408, ABCC10, CEP104, KRT71, TDRD12, RGS9BP, H3-3B, PYGB, POLM, TMEM181, FUT2, OR10Z1, UBE2Q2, LAMA5, NIF3L1, RNF128, CHD9, SPEG, AKAP13, CST9, PIK3R3, TYK2, MAST2, GDF15, ABCG2, ZC2HC1C, GHR, CELSR1, MC1R, THBS1, ELP1, ZNF486, ATG2A, MAST3, CYP20A1, NDUFV1, ARL16, FAM167A, CIMIP4, SEC16A, TLR1, RHAG, KPNB1, IGFLR1, STRC, MAP3K11, GZF1, DNAI4, SLC45A4, TRIOBP, SERPINA1, NRG1, NUP160, ZPBP2, RFX8, TBC1D13, NUSAP1, HPS1, PTPRJ, IDI2, IL36A, GRINA, C18orf63, ICAM1, INPP5B, NPAS2, DHX37, SNRPD2, RCAN1, MYO5B, OR5W2, PDZK1, ART3, TONSL, CTAG2, SAT2, GNAI2, PPP1R15A, ABCA1, SREBF1, LMAN1L, MYO9B, CALCOCO2, SLC2A4RG, EIF5A, DNAJC8, LYLDT1, MT1E, NPHS1, IER5L, LAMC1, DUOX1, OR4C46, MLH1, GCAT, PPP2R5B, CYP2R1, GAL3ST3, NUP210L, RHCE, YIPF2, MYH7B, IFT172, WNT8B, MEGF10, FANCA, COQ9, RGS14, ARPC2, GRIN3A, ARHGEF15, SLC5A6, SLC34A1, DHX58, CEP83, CREB3L4, E2F2, TSKS, ASB15, ERI2, GPAM, ATP6V1G1, NEK9, CES3, RAB3IL1, ANXA2R, GLP1R, NFIC, IFNGR2, QSER1, PLK4, ALPL, GLI4, ARHGAP45, ATP11A, UGT1A1, RREB1, SEC23IP, USP19, RGS6, KNL1, STRN, CST9L, KDM6B, EPHB2, OPRD1, CFLAR, CYP27B1, IFITM5, MGA, PRPF6, SPEM1, GALNT16, HMGXB3, PCNX4, WDR90, UGT2B10, PRKAG1, PAH, MYO3A, VPS13A, MEIOB, ITIH3, TIGD6, NUDT19, ECE1, CHRNB2, SECISBP2L, DTNBP1, RUNX3, LMF1, ZNF45, SRD5A2, TFAP2D, KANSL2, HES4, CERS5, LPCAT3, OR10W1, MS4A6A, CETP, IRF1, KLHDC7A, PNN, ST7L, FAM114A2, FXR2, PRKN, MC4R, AIFM1, VTN, LIME1, TRIM63, SART1, DDRGK1, ABCC2, MAP3K15, SPC25, RCN3, ZNF470, NOC3L, CCDC137, HRNR, TNK1, MUC1, KIFC2, GTSE1, GPLD1, DNAH11, TTC19, PEAK1, COL2A1, ELN, HSPB9, DCAF4, TNFAIP2, SCAI, RAP1GAP, RP1L1, SETDB2, ROM1, PITPNM2, DLG4, TAL1, ABCB11, DRC12, SLC35G2, DMP1, LACTB, PRAG1, PLA2G12A, AK1, CRP, SETD5, CTLA4, FAM50A, FMO3, NIPAL1, SCD5, GMPPB, HTT, SLC33A2, FLNA, OR10A2, ACSS1, CDKL1, RAD51AP1, GIMAP7, SPI1, ZNF654, PTPN21, QRICH2, CYP19A1, MOSPD2, MMP25, KIF13B, TAT, OSGIN1, CELA2B, MRPS7, SLC22A4, SH3YL1, DNAH10, NEB, IL38, LIPG, ABCC6, SLC39A12, MAP3K10, TP53I3, GSTM5, PRPF38B, TNFSF13, SYNGR4, CDC42BPB, FAM186A, DR1, SHARPIN, SSTR4, PDE4C, AMN, AMPD3, TMEM176B, APOL3, PLXNA1, GRK2, OR4A47, AKIP1, ABCA8, KLF1, CIT, TPH1, KIF26A, TNFRSF1A, SLC5A9, MIOX, EFTUD2, TJP3, CCDC17, C14orf39, HBS1L, USP34, BCKDHA, TEX35, RAPGEF6, SLC22A1, DNAH2, SH3TC1, KLC2, GNL3, TMEM102, DPYD, ANKRD28, IL9R, ZNF704, MCMBP, WFS1, REXO4, EFNA3, AK9, SACK1F, ADGRD1, CABP1, ESPL1, SLC22A16, DHODH, NOXA1, AGBL2, ZNF816, ECM1, ARHGEF11, EXOC3L4, C4orf36, CWF19L1, EXD1, TTC27, FGD5, ELL2, GUCY2D, SUMO3, ASPRV1, STRA6, STX1B, SPOUT1, YDJC, SNAPC4, MRPL4, STEAP2, NRIP1, ALMS1, KCNK17, PLCE1, GPX1, PSMD13, JAK1, TGIF1, ZNF233, ACP1, PKD2L1, DDHD2, NADSYN1, P2RX3, ZNF251, MYO19, GOLM2, KRTAP5-7, SPATA7, CD33, CHD4, OR5T2, UGT2A3, TNFRSF11A, NR1H4, SETDB1, TFR2, RPLP0, CLDN34, RASGRP2, NFATC3, ABCB9, NAP1L4, TIGD2, ZNF276, IQCB1, TM6SF2, UGT1A8, WHAMM, OR5B12, LANCL1, DNMT3B, TSSK2, TMEM175, FBXL19, HSPA6, GIMAP6, TMEM176A, CD93, KCNH6, DVL2, FBXO40, PHF12, R3HDM1, SLC22A12, HSD3B7, NINJ1, RIC8A, TP53, UBE2D4, EVA1A, CPSF4, RPS6, C10orf71, OR4C12, AHR, PIGQ, CDC6, SPATA20, FUT1, ODF4, WASL, BCAT2, DNAH1, SIX6, RAB38, ZBTB4, SYN2, SEMA4B, CNTN2, IRAK1, WHRN, EEF1AKMT2, CRTC1, TCIRG1, UGT1A9, ARSL, PRB4, IQCN, TOP2A, SEZ6, RPL13A, IL6R, TNFSF14, AKAP4, TIE1, CGN, OR10J5, ANPEP, PNPLA2, CCDC6, GALR1, SPTA1, INSR, NEU2, RNF168, AGBL5, SLC39A8, LRRC25, EGF, HKDC1, CEP55, SPEN, HSPA4, ZNF177, LHCGR, STK11, SLC24A1, CST1, VPS13C, FSIP1, SNX21, LIPC, NOLC1, TCHH, MACF1, ACOXL, P2RY2, ARHGEF2, ITSN2, CDC42BPG, KLHL25, CCDC170, ALG12, UBA7, ZNF778, ST3GAL4, ACAD11, MCL1, TPCN2, CLDN7, RIPOR2, CALHM3, ATF1, DSPP, EDEM2, TMPRSS12, OR5AS1, ATL3, ADAMTSL3, SPP2, TGOLN2, RPL8, ZNF646, TDP2, KIR3DL2, PHKB, MITF, TNFAIP6, PGC, HPR, AEBP1, RRBP1, LRRC75B, RORA, USHBP1, ABCG5, SPG7, CD86, MST1R, KCNJ13, ACTR2, SCRN3, ACSM2A, MTCH2, CTSB, GPR161, MLX, PSMA7, MIER1, DHRS11, WDR1, SLC2A11, GCK, PILRB, EEF1AKMT4, GREB1, KLB, OR6K3, USP44, EFHD1, DNAJC30, ERAP2, MAP3K1, LCN8, HMGA2, PLBD1, METTL21A, PADI2, ARID3C, ZNF469, SLC12A4, ASTL, CBX8, DUOXA2, TMEM121, EXOC3L1, ADAMTSL4, LAT2, ZNF234, HCLS1, WDR81, KLRC4, ARMCX4, FLT3LG, CKM, CES4A, ZNF142, VPS11, PRSS55, POC1B, MX1, ZNF768, PTPRF, CDH15, JMJD1C, RMI1, SCN4A, CD300LF, BOLA1, SERPINF2, RBBP8NL, ISL2, SLC11A1, ABCB6, IQGAP2, MICAL1, ALDH5A1, OCEL1, TBC1D9B, IGF2R, SZT2, PRAM1, IRAK1BP1, LIPA, KCNJ11, TRPC5, SLC67A1, NEK4, FES, ASCL3, MAMSTR, AHNAK, CDC25C, DMGDH, SLC47A2, ASB8, MLH3, PGP, NPEPL1, HAVCR1, ANO5, SEMA3F, OR8J1, KIR3DL1, KHNYN, LILRB3, PLEKHA4, ZNF229, CKAP5, KIF9, NFE2L1, ALPK2, KIAA2012, NAGS, RORC, NRXN2, ENPP3, RPAP1, GANC, TMEM116, MORC4, SMCR8, SMIM9, HNF1A, BACE1, HOXA13, DDX60L, NEURL2, CDA, ALB, BNIPL, MTX1, APOC3, GPT, TMEM256, MIF, MMP15, RAI1, AKR1C4, NEXN, ATXN2L, CYP2A7, PEMT, GOT2, PPARA, GRB14, SWT1, OR8H3, ACAT2, GAD2, THBD, FOLH1, SYNJ2, ABCG8, RPS6KL1, DGKG, ARHGEF16, PIK3AP1, NYNRIN, DUSP1, TMEM161A, TMEM131, CEACAM20, SPINT3, VSTM4, TACC3, FLG, HERC1, FERMT3, EXOC3L2, GIPC2, CADM4, DOC2A, COL4A4, WFDC9, NUP37, CDC25A, DHCR7, KLK11, XPO4, PLEC, ZNF101, CDHR4, RPS6KB1, GPR101, SLCO1C1, ARAP1, CALR, NCOR1, RNF123, MYL7, RPL13, ZFPM1, TMEM89, SREK1IP1, SLC44A2, ELP5, PNPLA7, CD248, CIMIP6, GCNT4, SLC71A2, DTL, KCNK6, APOA4, TET1, NARS2, PLA2G3, SDHC, DMAC2, ZNF462, WDR72, ZNF573, WIPI1, GYPC, ZBTB42, EZR, STOX1, APPL1, EXOSC5, TRIM58, CBR3, AHSA1, FN3K, USP36, CD19, BMP2K, CLDN23, BRWD1, KDM4A, EFR3B, SAMD15, CHRNE, RNF215, CUEDC2, JMY, CNOT12, SLC10A2, ZSWIM3, MSRB1, KIZ, NOX1, IZUMO1, AFAP1, YBX2, PTPN3, SUPT16H, P2RX7, PHC3, APOA1, PDE5A, OR4X1, EVC, C12orf43, FUT3, FCRLA, NDEL1, VEGFC, CCAR2, PHEX, RYR1, CCL22, NLRC5, CNNM2, SRGN, PKHD1, KEL, ZNF224, PFKFB2, AFF1, APOA5, NCAN, ADH1B, MANSC4, NUBP2, FBF1, CRNKL1, TMEM106B, CRIP3, R3HDM2, ALPK3, ZNF235, NPBWR2, EXTL1, TP53BP1, ADAMTS13, FCGR3A, COPG1, RAB15, COG5, SIPA1, ATP5IF1, WDCP, ZNF518B, ZNF563, PRRG2, MET, SPINK8, QPCTL, ATR, ZNF12, HMX1, GINS1, SH2D2A, HIVEP1, MMAB, ZNF607, KCNK7, SLCO1B1, CERS2, PDE11A, ADH4, GATM, TRIM41, AMIGO1, TNFRSF17, TTC3, OR8S1, OR4A5, TMED6, ERLIN1, TSR1, URAD, USP35, CTSS, SWAP70, PSMD2, BAAT, QTRT1, FCHO2, OR4C11, DMPK, DPH1, PRDM5, UGT1A4, MRPL18, MTFP1, MTMR11, H1-7, HNF4A, CABP7, RASGRP3, ASGR1, LGR6, COMMD5, DHRS7, SCAF1, HAL, DLG5, TRAPPC6A, ZNF799, EPB41, ZMIZ2, TRAFD1, ITPKB, NPC1, CBLC, ACADS, DRC3, ZNF404, CWH43, MUC3A, NBPF3, OBP2B, RPL3L, APBA3, OR9G4, COL10A1, CST5, MUTYH, EPO, SKIL, WFDC10B, FNDC3B, SMG7, MDH2, TMEM204, GPCPD1, NDRG4, CHRNB1, UGT2B11, KLF15, EPHX1, PARVB, OR4B1, TREH, DHDDS, IVL, SRL, AAK1, OPRM1, GCDH, C2CD2L, NAA38, RTL9, DUSP11, ANKRD11, QTGAL, PCSK9, SURF6, FDXACB1, GRIPAP1, CATSPERQ, BCORL1, DLX4, HINFP, PPARG, SARS2, LRRC41, IRF3, ERCC6L2, XRN1, TCF20, SH2D7, SLC16A9, FAM131C, WDR12, ACKR1, AURKB, ZNF23, SCARB1, PFAS, ATXN7, EMILIN1, STRADB, MIDEAS, ELAPOR1, IFT140, SHMT1, B4GALNT2, AAMDC, NISCH, OR51V1, LDLR, PTPN23, OR2AE1, SLC22A11, SPTB, ZFAND4, STK36, RSRP1, ABITRAM, PCNX3, ZNF875, CLASRP, SMPD3, UAP1L1, ANKK1, SART3, RHPN2, SIK3, TULP2, ACSL5, ARHGEF12, ADO, SEC14L4, HYPK, SPATA21, ENTPD6, CARF, CDH3, SYPL2, THADA, PEPD, ZNF641, SLC39A4, APCS, MSR1, TMPRSS6, HCN3, MRPS24, PPARD, SLC25A5, NBR1, FAM234A, MECOM, MOK, UPK1A, IMPG2, TAOK3, PFKM, PANX1, EML5, DUOX2, IFITM2, CD300LG, ADH1A, ADCY3, MFSD12, SYMPK, MASP2, SLC16A2, TNPO1, HSD17B13, GRHL1, EIF3M, INPP5A, UBE3B, TTBK2, TCP1, G6PC2, ZNF414, DGKD, SURF2, SACK1C, SEPTIN4, MT1A, ZNF112, FYCO1, TSPAN10, B3GNT8, SLC17A7, PHLPP2, ACSF3, OR6Y1, ARPC1B, ZNF628, FDFT1, NUBP1, CARMIL2, GON4L, SPATA31H1, ANAPC4, NLRX1, DMTF1, C10orf53, GLS2, PARP10, OR4C15, TH, CFAP61, TNFRSF11B, TRAF3, EFCAB13, NCBP3, DCUN1D4, BLTP2, APOH, GSTA2, RALGDS, BAG3, DNA2, IRAG1, PNPLA3, BAZ1B, GPR39, CALCA, ZNF571, YLPM1, SMPD2, NOL9, AS3MT, PBRM1, TIRAP, USP48, CPS1, MSH6, INPP5D, SCAP, LMTK2, PDE7A, ERCC2, CYP2A6, ZDHHC24, PRR14L, NUDT22, CCDC57, WFDC8, MANBA, NR0B2, PDLIM2, ALOX15B, PLD1, RBL2, CALD1, POLR1G, FAM120AOS, DGKZ, HORMAD1, CLPTM1, AR, ZNF800, GIGYF2, SLC34A3, STAB1, NT5DC2, LUZP1, DUSP15, AGMAT, SLC25A45, SAG, FGF21, NMB, SEMA3G, CIB1, SERPINA5, MMP9, PPP6R2, RNF186, DVL1, ITGAD, NEURL4, SIGLEC9, PPP1R16B, TRIM46, CNBD2, PHF23, SYTL3, SOS2, UGT1A3, PLEKHG4, HDAC5, CCDC18, ANGPTL8, PLIN1, KLHL21, WBP2, PIEZO1, MLXIP, CCDC92, CFAP119, PVR, EML4, SPECC1L, PDE3B, GIPR, GYS2, ATRAID, IL1RN, GPSM1, LDLRAD2, FCGR2A, CHMP4C, ZNF680, SEMA4G, DPP3, ZNF789, DEPDC5, SNX8, ZNF394, COL7A1, IGFBP3, CPN1, NAT2, FGF23, IFT38, TELO2, CDPF1, TMC6, TEX14, SLC22A2, RPUSD4, MINDY1, COL18A1, SOS1, TPD52L3, CHUK, SLC30A10, MTMR3, SUN1, ASGR2, PLXNB1, NRN1L, SLCO1A2, FNBP4, CRELD2, MAP1S, ERBB3, PYGM, SCYL1, FREM3, RUNX2, GRAMD1A, EIF2B4, CSTA, LARP1B, ADAM15, ASCC2, TRIM64C, KAT8, RTKN2, UGT1A10, GRK4, TRIM4, RBM47, GSTM3, DNAJC13, RBBP7, SBNO1, CTSH, BMP4, ANO7, QRICH1, NGEF, UGT1A7, ZC3HC1, FAHD1, KDF1, MS4A5, GH1, ANGPTL3, PFKL, UGT2B28, SOD2, PKD1L2, MST1, WDR35, NFATC1, SLC22A7, PML, SLC2A9, PKDREJ, TMEM119, GUSB, ARHGAP19, CEP70, OR2B11, CYP3A7-CYP3A51P, GLI1, SLC28A2, SV2C, BBS4, LCMT2, FUT6, LRBA, SUN2, TNRC6B, HIP1R, PARP15, POFUT1, B3GAT3, WDR76, SLC26A6, SLC15A2, ACAD10, RPL24, MYPN, MRPL9, CCDC88B, GAB1, CCDC171, IKZF3, SLC4A11, GTPBP10, ITGB4, EML2, TMEM81, BAIAP3, BBS2, CFHR3, PRMT2IP, MYO15A, ANK1, PSMG1, CIMAP1A, RAPSN, ENPP1, DOK2, SHROOM3, LILRB2, KMT2E, KCNK4, LPA, IFI30, PCSK1, LAMB2, RHOT2, NBEAL2, ENDOV, YY1, ACTR1B, ANKDD1B, EOGT, HK1, ZNF318, EDA2R, PRPF3, MTF2, FGF6, PCK1, PKD1, PRMT7, HRG, IL12RB1, CPNE7, DEF6, EBLN1, FCGRT, FGB, COA8, MYBPHL, GIP, PGAP6, FBXW12, GGTLC1, CADM3, KIAA0319, PEX6, BLMH, COMT, ACACB, MCC, F8, PEX10, CAPN2, CENPE, MARK3, EML3, C2CD4A, POLR3C, GLP2R, GSN, CELSR3, ZHX3, AGPAT4, PKD1L3, GSDMB, PHACTR4, CLDN10, FCRLB, KIAA1671, PSRC1, CATSPER4, PJA1, MPI, EDEM3, CDKN2A, RPL17-C18orf32, IP6K2, C1S, IRGC, DSTYK, ZYX, CDK2AP1, HLX, GPATCH1, ANGPTL4, WRAP53, ARHGDIB, PARPBP, ABCA6, OR8K1, SCN1B, BBS1, C4orf17, IHO1, DENND4B, IST1, IFI16, KDM5A, SIDT2, COL4A6, ALOX12B, ATP11C, IFITM3, AXL, ALDH2, RAB25, KCNH2, COL27A1, TNFSF12-TNFSF13, DRD5, ADAMTS2, NDOR1, DOK3, CELA3B, OR8U1, VSX1, OR5D16, CACNA1H, DCAF12, CEP164, CLPX, P2RX4, HGF, EMILIN3, CASP9, LILRB5, SF3B3, AMPD1, NIN, SLC9B1, CD34, PTCD1, EPB41L5, RGS11, C20orf173, PATJ, APOB, CD68, HBB, SLC4A4

Column: mmc2.xlsx-Table_S11-Gene
Caption: Data S1. Tables S1, S3, S5, S6–S12, and S14
Genes (80): EDEM1, TNFSF10, ASGR1, APEH, CD36, NPC1L1, GCK, ATP11C, HMGCR, PLTP, GIGYF1, RRBP1, SLC39A5, APOB, ZC3H12B, INSR, ALPL, ATG4C, TET2, OBSCN, CLDN10, TBC1D2B, EPB42, IGFALS, SLC7A9, ZNF440, STAB1, SCARB1, PPARG, LCAT, TNFRSF10B, GHSR, PLIN1, G6PC1, CREB3L3, RHAG, SLC5A2, PKHD1, PTPRH, COL4A3, DGKD, CGN, DPP9, EPB41, HBB, CYP2R1, DGAT2, ANGPTL3, LCN8, ANKRD12, KDM5B, TMEM181, LIPC, CYP7A1, ABCB4, UGT1A8, COL4A4, APCS, AKAP9, SLC34A1, ZNF770, NF1, GHRH, NR1I3, CTSD, PKD2, APOC3, INSRR, PKD1, WDR6, GAS6, CLEC10A, DENND4C, IGF1R, FOXA3, SLC4A1, MAP3K15, NR1I2, ALB, PAPPA2

Column: mmc2.xlsx-Table_S12-Gene
Caption: Data S1. Tables S1, S3, S5, S6–S12, and S14
Genes (119): IGFALS, CST3, LCAT, SLCO1B3, PKD1L3, ARHGAP39, COL4A4, SSTR5, ABCB11, CGNL1, UGT1A6, MROH2A, SLC22A7, SCARB1, LIPG, UGT1A10, APOA5, UGT1A9, UGT1A5, PLG, RRBP1, UGT1A4, CRP, SLC22A2, NPC1L1, LPA, RNF186, HNF4A, APOA1, LIPC, SLC22A11, PYGM, EXOC3L4, ABCG2, IGFBP3, ABCG8, TM6SF2, SLC2A9, TMC8, ANGPTL8, SLC47A1, IQGAP2, IFITM5, A1CF, LDLR, GATM, NLRP3, HSPG2, ALB, B4GALNT3, FKBP4, SPTA1, RORC, ANGPTL4, PCSK9, ABCG5, PIEZO1, GC, GHRHR, ZNF12, ANO5, DRD5, ABCC2, PCK1, PLA2G12A, MRPL18, FGF23, G6PC2, PKHD1, ABCA6, PFKM, DHCR7, ENPP1, AMPD3, RHAG, GGT1, CETP, CASR, JAK2, GCKR, ZNF563, INSC, BTNL9, GPT, STAB1, APOE, LPL, FLG, ABCB4, UGT1A3, TIMD4, SLC30A8, COL18A1, NR1H3, APOC3, TNFSF13, CD33, LRP2, FCGRT, SLC7A9, APOB, SHBG, UPB1, GH1, ALPL, TNFRSF13B, MSR1, SLC6A19, GOT1, PDE3B, RBM47, NEURL2, HAL, SLC34A3, CUBN, SIGLEC1, SERPINF2, SH2B3, ABCA1

Column: mmc2.xlsx-Table_S14-Gene
Caption: Data S1. Tables S1, S3, S5, S6–S12, and S14
Genes (153): ZNF229, CRNKL1, NEURL2, BTNL9, CRP, CYP2D7, STXBP4, GNAI2, PDZK1, COL4A4, ZNF233, LAPTM4B, ARID4B, MSR1, TGOLN2, LPA, TNK1, ATXN2L, NFKB1, ATP6V1B1, CD33, KISS1, PKD1, CLDN7, PYGM, BCKDHA, RORC, ABO, RAB40C, DCXR, PTPA, IL12RB1, LDLR, FUT2, SHBG, OR10X1, UGT1A10, MET, ZSCAN29, DRD5, GPLD1, APOC3, ALPL, ARAP1, CFLAR, EML3, MICU1, EPB41, PDE3B, BMP4, GPT, SH2D7, SLCO1B3, ANGPTL8, NBPF3, GOT1, CAMKK2, ZNF3, TMEM102, FOLH1, SLC34A3, SYTL3, OR4X2, CETP, G6PC2, AIFM1, CDH15, PKD1L3, PDE4C, RAI1, KDM4A, PSMG1, GBA3, ZNF568, CPNE1, MROH2A, APOA5, TMEM25, TSPAN10, ADH1C, UMOD, SLC22A11, WRAP53, ALB, HSD17B13, APOB, ASGR1, SPATA7, MUC1, DHRS11, CLDN10, SLC5A9, UGT1A6, MS4A5, ZNF77, LCAT, ANGPTL3, DHCR7, ANO5, CFHR3, OR2B11, MAST2, POLM, AMPD1, RNF186, CPNE7, PCSK9, OR8K1, LPL, OR10J1, CST3, RAP1GAP, UPB1, DNAH11, SLC2A9, GHRH, OR4P4, GLYCTK, SIGLEC1, ZNF563, KANK3, VMO1, SDR42E1, CST9L, MAP3K15, RAVER1, MYORG, MTTP, RHAG, ZNF180, BBS2, SLC22A12, ABCA1, SLC22A1, FCGR2A, SLC22A2, FES, IQGAP2, OR4C11, INSC, MADD, IGFALS, GGT1, ITIH1, LIPC, TNFRSF10B, PLIN1, LILRB3, IDI2, FLG, ZNF234, NDUFV1, CASC3
